Paper: PMC4201284
Source: Rummagene, which extracts columns of genes from supplementary tables. Genes are given as human symbols even where the study used another organism, and not in the table's order.

Column: supp_28.20.2219_SuppTable1.xlsx-Table_S1-Table_S1_Gene_sets_used_in_GSEA_analysis
Caption: Supplemental Material
Genes (180): ABAT, ABCA3, ACP3, ADCY7, ALCAM, ANTXR2, ANXA2, ANXA3, APP, ASB9, B3GAT3, BCL9L, BGN, BHMT, BHMT2, BMP1, BMP8B, CALD1, CBFA2T3, CCN1, CD82, CDA, CDCP1, CDH2, CDKN1C, CDX2, CHST11, CIDEA, CITED1, CLCN5, CLDN3, CLDN4, CLN6, CLU, CNNM3, COL4A1, COL4A2, COX5B, CPD, CPEB2, CREG1, CRIM1, CRYAB, CSF1, CX3CL1, CXADR, CXCL10, CYP1B1, DKK1, DKKL1, DMKN, DNER, DRD4, DSC2, DSP, EFNB1, EFNB2, EIF2S2, ELF5, ELOVL1, ESX1, ETS1, FADS3, FBP2, FGFBP1, FGFR2, FHL2, FLT1, FLVCR2, FRZB, FSTL3, G6PC3, GADD45G, GATA2, GATA3, GATA6, GBP1, GJB2, GJB5, GPRC5C, GPX8, GSN, HIP1, HNF1B, HOXB13, HOXC8, ID2, IGF2, IL10RB, IRS2, IRX3, IRX4, JUN, KIFC1, KLHL13, KRT18, KRT19, KRT7, KRT8, LCP1, LGALS1, LOXL4, LUC7L2, LY6S, MAL, MARVELD2, MBNL3, MBP, MORC4, MSX2, NDUFB9, NFKBIZ, NISCH, NPPB, NRK, NRP2, PARM1, PATJ, PEG10, PEG3, PHACTR1, PHLDB2, PIK3AP1, PKDCC, PLAC1, PLAT, PMP22, PODXL, PPARG, PROCR, PRSS23, PRSS8, PTGS2, PTH1R, PYGL, RAB14, RAI1, RBM39, RBMX, RGS5, RHOB, RHOU, RNF128, S100A6, SCT, SDC4, SERPINE1, SERPINH1, SFMBT2, SGCE, SLC25A24, SLC2A3, SLC30A2, SLC40A1, SLC6A14, SMAD6, SOX21, SPATS2L, ST3GAL5, TACSTD2, TAGLN, TFPI, TGFB2, THBS1, TINAGL1, TLR2, TMEM37, TMPRSS2, TNNT3, TPP2, TRIM43, TSHZ1, TSPAN9, TTC14, UNC5B, VAV3, VNN1, ZDHHC14, ZDHHC2, ZYX

Column: supp_28.20.2219_SuppTable1.xlsx-Table_S1-Unnamed_1
Caption: Supplemental Material
Genes (271): ABCC8, ABTB2, ADCYAP1R1, ADHFE1, ADRA1A, ADSS1, AFAP1L2, AKAP9, ALDH1A1, ALPK1, ANGPT4, ARHGAP10, ARHGAP9, ARHGEF6, ARHGEF7, ASB9, ASCL2, ASPH, ATF7, ATG16L2, ATP12A, ATP2C2, BACE1, BAIAP2L1, BATF3, BCOR, BDKRB2, BEST2, BHLHA9, CADM2, CASP4, CBFA2T3, CBX4, CBX8, CCDC69, CD164L2, CD82, CDA, CDCP1, CDKN1C, CDX2, CEBPA, CEP112, CHST11, CIB2, CITED1, CITED4, CLDN23, CLDN3, CLEC1A, CMTM8, CNTNAP2, COL10A1, COL4A4, CPA1, CREB5, CRISP2, CTDSPL, CTLA4, CXCL12, CXCL9, CYLD, DAND5, DIRAS2, DKKL1, DLX3, DNAH2, DRD4, DSC2, DYSF, EFHD2, EHD2, ELF5, ENTPD1, ERBB3, ERN1, ESRP2, ESX1, FAM20B, FBN1, FKBP11, FLACC1, FLVCR2, FRAS1, FRK, FRMPD1, FRZB, FSHB, FSTL3, GAB2, GATA2, GATA3, GBA2, GPR107, GPR17, GPR50, GPR75, GPSM1, GRAMD1C, HCLS1, HCRTR1, HECW1, HIF3A, HOMER2, HOXC8, HPGD, HSPA1A, HSPA1B, ID2, IFI35, IFIH1, IFIT1, IFNAR2, IGF2, IL18BP, IL1A, IRF7, IRX3, IRX4, ITGB5, KANK1, KAT6B, KCNE3, KCNJ16, KCNK15, KCTD8, KIAA1217, KIF26A, KRT14, KRT15, KRT19, KRT222, KRT7, KRT86, LCP1, LDOC1, LEMD3, LMTK3, LRFN2, LYNX1, MAGI3, MAL, MARVELD2, MARVELD3, MAS1, MBNL3, MBP, MDFI, MEPE, METRNL, MMAB, MMP19, MOG, MPP7, MRPL54, MRTFB, MSR1, MSX2, MYO9B, MYOZ3, NAPSA, NCAM2, NCCRP1, NDRG1, NEURL1B, NEUROG1, NFAM1, NKAIN2, NME8, NOS1AP, NPHP4, NRK, NTF3, OBI1, OBSL1, ODF1, OLFM3, OLR1, OSBPL5, OSGIN1, PARD3B, PARM1, PARVA, PCSK5, PDE1C, PDE3A, PDE6G, PDGFRB, PDXDC1, PEG10, PHLDA2, PICK1, PLAC1, PLD1, PLEKHH2, PLXNB3, PNMA3, POGZ, PPARG, PPARGC1B, PRICKLE1, PRKCH, PRKCZ, PRLR, PROM2, PRSS2, PRSS8, PSCA, PTMS, PTPRA, RAB20, RAB25, RAB3B, RASGRP4, RASSF4, RGS5, RSAD2, RTN4R, S1PR5, SBSN, SCNN1A, SCRT2, SCT, SEMA3F, SFMBT2, SGMS2, SH3BP5, SLC16A5, SLC22A8, SLC25A17, SLC38A3, SLC39A6, SLC46A1, SLC5A6, SLC6A14, SLC8A2, SNRPN, SORBS2, SP100, SSX2IP, ST6GALNAC1, SVEP1, TACSTD2, TAP1, TCF7L1, TCHH, TGFBR2, TINAGL1, TJP3, TKTL1, TMEM100, TMEM125, TMPRSS2, TNS4, TOM1L2, TPPP, TRIM17, TRPC3, TSPAN1, UBA7, UBAP1, UBR2, UNC13C, UPK1B, VAV3, VCPIP1, VDR, WDFY3, WNT7B, ZHX3, ZXDB

Column: supp_28.20.2219_SuppTable1.xlsx-Table_S1-Unnamed_2
Caption: Supplemental Material
Genes (277): ABHD15, ADAM33, ADAMTS5, ADD2, ADGRA1, AGRN, AKAP9, ALDH1A1, ALPK1, ANK1, APP, ARHGEF7, ASPH, ASPN, ATF7, ATP2C2, BAIAP2L1, BATF3, BCL2L12, BDKRB2, BHLHA9, BMP8B, BST1, CADM2, CCKBR, CCR5, CCR9, CDK14, CDX2, CEP112, CHAF1B, CHRNB2, CIDEB, CITED1, CITED4, CLDN3, CLEC16A, CLEC1A, COBLL1, COLEC12, CORO1A, CORO6, CPEB2, CPM, CRABP2, CREB5, CRYAB, CRYGD, CTDSPL, CTLA4, CTSW, CYLD, CYTH4, D2HGDH, DAB2, DBNDD1, DCX, DDI1, DHRS3, DKKL1, DLX1, DLX3, DRD4, DSC2, DUSP14, EFEMP1, EFNA5, EFNB1, EGFR, EHD2, ELOVL1, EMP2, ENPP2, ERMN, ESX1, FADS2, FADS3, FAM20B, FAM43B, FARP1, FBXL7, FHDC1, FIGN, FKBP11, FLNC, FLT1, FOSL2, FRAS1, FREM2, FRMPD1, FRZB, FSHB, FXYD3, FZD2, GADL1, GAS1, GAS7, GBA2, GJB2, GPR107, GPR50, GPR75, GPSM1, GREB1, GREB1L, GSAP, GSN, H3-3B, HCRTR1, HDC, HMGCS2, HPN, HS3ST1, ID2, ID3, IGDCC3, IGF2, IGFBP4, IL1R1, IL3, IRX4, ITGB5, ITLN1, ITPKB, IVL, KANK1, KCNIP2, KCNK15, KCNQ5, KCTD8, KIRREL1, KLHDC8A, KNG1, KRT7, LCN12, LDLR, LENG9, LHFPL2, LPAR3, LRP8, LYVE1, MAL, MAS1, MBNL3, MIGA2, MMAB, MMP14, MRC2, MRPL54, MSH3, MSI1, MSX2, MXD4, MYO16, MYO9B, MYOZ3, NCAM2, NCCRP1, NDRG1, NEUROG1, NFAM1, NFATC4, NKAIN2, NKAIN4, NLGN2, NME8, NOG, NPHP4, NPNT, NR2F2, NRK, NTRK3, OBI1, OBSCN, OBSL1, OLFM3, OPRM1, OSBPL5, PARD3B, PARM1, PCDH18, PCDHB14, PCSK5, PDE3A, PDE6G, PDGFB, PDGFRA, PDGFRB, PDLIM1, PDX1, PEBP4, PEG10, PEG3, PIGQ, PIGU, PLAC1, PLCG1, PLEKHH2, PLXNB3, PPARG, PRDM11, PRICKLE1, PRKCZ, PRR5L, PRSS2, PRSS8, PRTG, PTH1R, PTK6, PTMS, PTPRA, RAB3B, RABGAP1L, RBP1, RFLNA, RGL1, RHOH, RHOU, RTEL1, S100G, S1PR5, SALL3, SCD, SCD5, SCML4, SCRT2, SEMA3C, SEMA3E, SEMA3F, SERPINB9, SHROOM3, SIDT1, SLA, SLC16A12, SLC16A5, SLC22A23, SLC22A8, SLC38A3, SLC39A8, SLC40A1, SLC44A3, SLC5A5, SLC6A14, SLC9A9, SLCO2A1, SOX17, SPATC1, ST3GAL6, STMN4, SUSD4, TACSTD2, TAL2, TANC2, TBX20, TESC, TEX22, TGFBR3, TGM6, TMEM108, TMEM174, TMEM37, TMPRSS2, TNFRSF19, TNNI2, TOM1L2, TOP3B, TRPC3, TXNDC2, UBA7, UBE2QL1, UBR2, UPK1B, USP19, VGLL3, VNN1, WDFY3, ZNF260

Column: supp_28.20.2219_SuppTable1.xlsx-Table_S1-Unnamed_3
Caption: Supplemental Material
Genes (235): ABCC5, ACOT1, AFAP1L1, AHNAK, ALG11, ANGPT4, ANXA2, ANXA3, ANXA5, ARHGAP8, ART1, ATAD3A, ATG4C, ATP11A, ATRX, B2M, BBX, BCL2L11, BCL2L14, BIK, BMP8B, BNIP3, BRWD3, C1QTNF12, CALD1, CAMK1D, CBX4, CCDC28A, CCNI, CD55, CD63, CDKN1C, CEBPB, CHID1, CIAPIN1, CLDN3, CLDN4, CLIC4, CMTM8, COL4A1, COL4A2, CPNE2, CPNE3, CSRP1, CYB5B, DDAH1, DEAF1, DENR, DKKL1, DNAJB2, DNAJC25, DNALI1, DOLK, DSC2, DUOXA2, DUSP9, DYNLT3, DYNLT4, EFNA3, ELF5, ELMO3, EOMES, EPCAM, EPSTI1, ERBIN, ERCC5, ERI2, ERRFI1, ESCO1, F11R, FADS3, FAM135A, FAM168A, FBXO21, FGFBP1, FLNC, FOXN3, GABARAPL1, GAL3ST2, GATA3, GATAD1, GCNT2, GNG11, GOLM2, GP2, GRN, GSN, HAND1, HBEGF, HCLS1, HDAC4, HECTD3, HEG1, HIVEP1, HS3ST3B1, HTRA1, ID2, IGF2, IRX2, IRX3, ISG15, ISG20, ITPRIP, JAK1, KCNK6, KDM5A, KIF23, KLHL22, KNDC1, KRT18, KRT19, KRT7, KRT8, LEMD3, LGALS3, LIFR, LMBR1L, LMNA, LRRC8D, LRRFIP1, LRRN3, LRRTM2, LY6S, MAP3K6, MBNL2, MDM4, MGAT4B, MIEF2, MLPH, MLYCD, MORC4, MRPL46, MSX2, MUCL1, NAPA, NDRG1, NHERF2, NPPB, NRK, NRXN3, NVL, OSBPL6, OSBPL8, OXCT1, P2RX4, P2RY6, PABPC1L, PAPOLG, PARD6B, PCP4, PERP, PIP4K2A, PLAUR, PLEC, PLEKHB2, PLEKHH3, PLPP3, PMS1, POU3F1, PPP2R2C, PPP4R3B, PRX, PTPN13, PYGL, RAB11FIP1, RASL10A, RBM20, RBPMS, RCBTB2, RCOR3, RMDN1, RNF128, RNF213, RRP36, RSAD2, S1PR1, SAMD4A, SAMD8, SASH1, SBSN, SCCPDH, SEMA3F, SERPINA11, SERPINE1, SGIP1, SIN3B, SLC17A5, SLC1A4, SLC29A4, SLC44A3, SLC46A1, SLC4A9, SLC7A6, SLU7, SNRNP48, SORD, SOX21, SPARC, SPECC1, SPRN, SQSTM1, SRP68, SRRM2, SSTR4, ST6GALNAC4, STARD10, STK3, TACSTD2, TAGLN2, TDRD3, TFPI, THG1L, TIGD5, TINAGL1, TMBIM1, TMCC3, TMEM100, TMEM168, TMEM185B, TMEM37, TRIB3, TSPAN31, UBASH3B, UPK1B, USP18, UTF1, VIT, WNT6, WWC1, ZBTB44, ZC3H11A, ZC3HAV1, ZFAND3, ZFAND5, ZNF496

Column: supp_28.20.2219_SuppTable1.xlsx-Table_S1-Unnamed_4
Caption: Supplemental Material
Genes (196): AANAT, ABHD5, ACE, ACVR1, ADAM10, ADAM12, ADAMTS1, ADORA1, ADRB1, AMACR, ANKRD1, ANKRD33B, APP, ARG1, ARHGEF5, ATF3, ATP13A3, ATP6V0A1, B2M, B3GALNT1, B4GALNT2, BDKRB2, BMP2, BMP6, C8G, CACNA1G, CACNG2, CAPN6, CBX4, CCN2, CCND2, CCR1, CDH5, CDH6, CITED1, CKAP4, CLU, CMTM8, COL4A1, COL4A2, CPT1B, CRKL, CTNNA2, CTSC, CTSH, CUBN, CYP26A1, DAB2, DVL2, ENPEP, EPAS1, F2, F3, FBXO6, FHDC1, FHL1, FHOD3, FKBP10, FOXA2, FOXD4, FOXF2, FOXN1, FOXQ1, FRZB, FST, FUT8, FXYD3, GATA4, GATA6, GHITM, GOSR2, GP1BB, GPD1, GPX3, HAO2, HDC, HERPUD1, HNF1B, HOXB8, HRH2, HS3ST1, HSF4, HUS1, IDS, IFNAR2, IFNGR2, IGF1, IL10, IMPA2, IRF5, ISG20, KCNA1, KDELR3, KLKB1, KRT19, LAMA1, LAMB1, LAMC1, LBP, LGMN, LIMCH1, LRPAP1, LUM, MAP3K7, MAPRE1, ME1, MEIS1, MLLT11, MOBP, MRPL49, MTTP, MYL3, NAT2, NDRG1, NID1, NRK, NSUN4, NT5DC3, P4HA1, P4HA2, PAG1, PAPSS2, PARM1, PCBD1, PDGFRA, PDIA5, PDX1, PDXDC1, PER2, PHLDB2, PLAGL1, PLD1, PLEKHO1, PODXL, PPARG, PRKCE, PROCR, PSME2, PTGER3, PTH1R, PTK6, PTPRB, PTPRN2, RAD54L, RAMP2, RBMY1A1, RBP4, RETREG1, RGL1, RHOU, ROS1, S100A1, SERPINH1, SGCE, SGIP1, SH3BP5, SLC16A1, SLC25A14, SLC6A6, SLC7A6, SMARCA2, SNAI1, SOAT1, SOX17, SPARC, SPHK1, SRGN, ST3GAL1, ST3GAL6, STRA6, SYNJ2, TAX1BP3, TBC1D22A, TEK, TET1, TGFBI, TGFBR3, TIMP2, TINAGL1, TMED3, TMEM150A, TMEM9B, TNFAIP3, TNNC1, TNNT2, TPH1, TPM4, TSKS, TSPAN8, VCAM1, VOPP1, VPS37C, WNT11, XRCC2, ZFHX3, ZIC1

Column: supp_28.20.2219_SuppTable1.xlsx-Table_S1-Unnamed_5
Caption: Supplemental Material
Genes (174): ABCF1, ACACB, ACRBP, ACTA1, ACTN3, ADAM11, ADAP2, AIM2, ASPH, BCL3, BLTP3B, BMP1, BRMS1, CALML4, CAVIN1, CCL11, CCR5, CD3E, CDRT4, CEACAM1, CFD, CHCHD10, CIT, CKMT2, CNN3, CNR2, COL15A1, COL4A4, CORO1A, CPLX1, CPSF3, CRABP1, CRMP1, CRYL1, DCLK1, DENND2D, DHX58, DMPK, DMRT2, DPYS, DRC8, EBF2, EGR1, EHBP1L1, EIF2S1, EIF3L, EMP1, ERAS, ESRRB, ETF1, ETV4, EVC, FABP2, FABP6, FAM20C, FBLIM1, FBN1, FCHO1, FGF18, FLYWCH2, FUBP1, GAPDH, GDF10, GFPT2, GLI2, GNG3, GNG4, GNMT, GPX2, GRP, GRTP1, GTF2I, H1-10, H2AJ, HCK, ICAM1, IL22, INHBB, IRAG1, ITGA9, JAM2, KLF4, KLF5, KLK1, KRT16, KRT17, KRTAP6-3, LIMS2, LRRC4, MAPRE2, MDN1, MED1, MORC1, MPZ, MRAS, MSLN, MT3, MVK, MYBL2, MYH6, MYL10, NDUFA10, NEDD9, NEUROD1, NFIB, NMBR, NPHP1, NR0B1, NSUN4, NUPR1, OLA1, P2RX5, PAX9, PCDHB10, PCOLCE, PDE10A, PDE3A, PDGFC, PHLDA2, PIBF1, PIK3CD, PLA2G1B, PPP1R14D, RAB33A, RGS16, RIMS2, RMND5B, RNPC3, RORC, S1PR5, SAMHD1, SCN5A, SCN8A, SEMA3E, SEMA4A, SIKE1, SLC2A10, SLC47A1, SLC4A8, SLC66A2, SLC6A4, SMPD4, SNAPC2, SOCS3, SOD2, SPINK4, ST6GALNAC5, STMN1, STMN2, SUGP2, SYNCRIP, TAMALIN, TBR1, TCEA3, TCF15, TCL1A, TGM1, THRA, TMEM134, TMEM158, TMEM71, TNFSF11, TRH, TUBA4A, TUFM, UCK2, UNCX, USP9X, VAV1, VEGFC, VWF, WWC1, YES1, ZNF112

Column: supp_28.20.2219_SuppTable1.xlsx-Table_S1-Unnamed_6
Caption: Supplemental Material
Genes (82): ASXL1, BACH1, BBC3, CBX7, CD55, CKB, CLDN4, CRIPTO, CYP2S1, DUSP12, ENO1, ENPP3, F13B, FGF17, FN1, FOXJ3, FZD5, GCNT2, GEMIN7, GIPC2, GTPBP1, HS6ST1, IFITM1, IFITM3, IGFBP2, IVNS1ABP, JARID2, JOSD1, KIF18A, KLF9, LAMA5, LDB1, LRRC2, MESD, MIB2, MIDN, MME, MOV10, MPZL1, MSH2, MSH6, MTF2, MTUS1, MYBL2, MYCN, NECTIN2, NFAT5, NODAL, NR1D2, NR5A2, NR6A1, OLFML2A, PASK, PELP1, PHC1, PIPOX, PPP1R7, RBM14, SALL4, SCHIP1, SEMA4B, SETD1B, SKIL, SLC15A1, SLC6A7, SLCO2A1, SLCO5A1, SP1, SPRY4, SPSB2, STK25, STMN1, STMN2, SYNGR1, THRA, TLNRD1, TMEFF1, TPI1, TUBB3, UPP1, VPS72, ZNF296

Column: supp_28.20.2219_SuppTable1.xlsx-Table_S1-Unnamed_7
Caption: Supplemental Material
Genes (547): ABCA3, ABCD3, ABI2, ABL1, ACAD11, ACTN1, ADAM23, ADGRG1, ADRM1, AFF4, ALDH6A1, ANGEL2, ANKRA2, ANKRD44, APOE, ARFIP1, ARHGAP12, ARHGAP17, ARHGEF17, ARID4A, ARIH1, ARL4A, ARMC5, ARMC6, ASPM, ATG4B, ATG9A, ATP5PF, ATP6V1H, ATPAF1, ATXN2, ATXN7L3, AZIN1, B3GNT7, BAD, BAIAP2, BAX, BDH1, BET1L, BICDL1, BIRC6, BIVM, BLOC1S1, BMF, BNC2, BPNT1, BPNT2, BRI3BP, BSN, BTBD10, BTBD7, CACNG2, CACYBP, CAD, CALM1, CALM2, CALU, CAMK2G, CANX, CARF, CCDC18, CCNE2, CCNT2, CD9, CDC42EP4, CDC73, CDKL3, CDKN1A, CECR2, CELSR3, CENATAC, CENPF, CFAP184, CFI, CGGBP1, CGNL1, CIC, CIRBP, CLASP1, CLCN2, CLDN3, CLK3, CMTM7, CNIH4, CNNM3, CNNM4, CNOT10, CNOT9, COBL, COL18A1, COMT, COMTD1, COPA, COPS5, CORO1C, CPEB4, CRB3, CRLS1, CRMP1, CRTC1, CSNK1E, CSPG5, CSPP1, CSRP1, CTCF, CTSB, CTXN1, CUL7, CXXC5, CYB5R4, CYP39A1, DAP3, DAZAP1, DCTD, DCTN5, DDIT3, DDX31, DEDD, DEGS1, DHCR24, DHX32, DHX35, DIABLO, DICER1, DIXDC1, DLGAP3, DNAJC6, DNER, DNMT3B, DOCK4, DRD2, DST, DUSP1, DYRK2, E2F3, EEF2K, EFHD2, EIF4A2, EIF4E2, ELF1, ELK4, ELOVL1, ELP1, EML3, ENPP4, ENTPD5, EPC2, EPHA10, EPN2, ERBB3, ERCC8, ERF, ETNK2, EZH1, EZH2, FABP3, FANCD2, FARP1, FARS2, FASN, FBLIM1, FBXL14, FBXL20, FBXO2, FBXO27, FBXO32, FBXO36, FBXO44, FBXW8, FGFR1OP2, FIP1L1, FKBP2, FLOT2, FNBP1L, FNTA, FOLR2, FOSB, FOXJ1, FRS3, GABPA, GALNT1, GALNT9, GGNBP2, GLI1, GLI2, GLIS3, GLUL, GNS, GPR137, GRM2, GRM4, GTF2E2, GTF2H1, GTF2H5, GTF3C4, GTPBP6, H2AZ2, HACD1, HACL2, HAS3, HCFC2, HDHD3, HECA, HECTD1, HELZ, HES1, HIF1A, HMGA1, HMGN1, HMGN2, HOXB13, HP1BP3, HPS5, HRC, IARS2, ICAM1, IGF1R, IGF2BP1, IL6ST, ING1, INPPL1, INSM2, IRF1, JADE2, JARID2, JDP2, KIF14, KIF17, KLF13, KLF16, KLF2, KLHL24, KLK1, KMT5A, KMT5B, KPNB1, KREMEN1, LAMC1, LAMP1, LARGE1, LASP1, LCMT1, LDLR, LEF1, LENEP, LETM1, LETMD1, LIN9, LMBR1L, LNPEP, LNX2, LRP3, LRRC42, LRRC8A, LTBP1, LUM, LY6E, MACO1, MADD, MAP3K12, MAP4K3, MAP4K4, MAPK4, MAPK8, MAPK8IP2, MAX, MBD6, MDK, MED6, MEF2D, METTL8, MIPEP, MKRN1, MLLT10, MMP24, MON2, MOSMO, MRPL20, MRPL51, MSI2, MTX1, MXD3, MYBPH, NAB2, NAGPA, NBEAL1, NCALD, NCDN, NCOA2, NCSTN, NDUFA7, NDUFB6, NEDD4, NEURL2, NFKB2, NMNAT2, NNT, NOL8, NPAS4, NQO2, NR2F6, NRBP1, NRM, NRXN2, NSD3, NUP43, NUP54, NUP58, NUSAP1, NVL, OIP5, OPTN, OSBPL8, OTUB1, OTUD4, P2RX4, PAK4, PARD3, PCLO, PCMT1, PDCD4, PDE4A, PDPK1, PER2, PER3, PFKFB2, PFKFB3, PIAS3, PIM1, PIM3, PKP4, PLTP, PLXNB1, POFUT2, POGLUT2, POLR1D, POLR2H, POLR2L, POU2F1, PPARGC1B, PPFIBP2, PPP1R14B, PPP1R15B, PRKACA, PRR3, PRRT3, PRSS8, PSEN2, PSMA7, PTPN14, RAB3IP, RALBP1, RALGPS2, RANBP6, RAP1B, RAP1GDS1, RAPH1, RARA, RASAL2, RASGEF1A, RASGRP2, RB1, RB1CC1, RBPMS, RCL1, RDH10, REEP5, RFX1, RGMA, RHOG, RHOU, RIMS2, RNF138, RNF157, RNF166, ROCK2, ROM1, RPL7, RPS28, RRAGC, RRM2, RTEL1, RWDD1, RYR2, S100PBP, SBF2, SCAP, SCCPDH, SCFD2, SCRT1, SCYL3, SEC24B, SERAC1, SEZ6L2, SFT2D3, SGO2, SH3GLB1, SHC2, SHMT1, SIAH2, SIN3A, SIRT1, SKIC2, SKP2, SLC23A2, SLC25A12, SLC25A15, SLC25A23, SLC25A27, SLC25A32, SLC25A36, SLC27A3, SLC2A8, SLC39A13, SLC39A4, SLC43A2, SLC4A11, SLC4A3, SLC5A6, SLTM, SLURP1, SMAD4, SMAD7, SMARCD3, SMCHD1, SMG7, SMNDC1, SMYD2, SNX1, SNX30, SOD1, SPEG, SPINT1, SPP1, SRGAP1, SS18L1, SSBP2, SSBP3, SSBP4, SSH1, STAM2, STK24, STMN3, SUZ12, SYNJ1, SYT9, TAF4B, TAGLN2, TANC1, TAOK1, TARBP2, TAS1R3, TBL3, TCEA1, TCP11L2, TEAD1, TEAD4, TEX264, TFDP2, TFIP11, TFRC, TGFB1, TGIF2, THAP4, THBS3, THUMPD3, TIPARP, TM9SF3, TMBIM1, TMC6, TMC8, TMCO4, TMED3, TMED5, TMEM37, TMEM9, TMTC4, TNS2, TOB1, TOP2B, TPD52, TPP2, TRIB3, TRIM47, TRIM67, TRIM68, TRIM9, TRIP12, TRPM4, TSC22D4, TSEN34, TSPAN14, TSPAN4, TSR1, TTLL4, TUBB6, TUT4, TUT7, TXNRD2, UACA, UBE2B, UBE2G1, UBE2Q2, UBE2R2, UBE2W, UBE2Z, UBL7, UBN1, UBQLN4, UCHL1, UNC13A, UNC50, USP16, USP32, UTP15, UTP4, UXS1, VAMP4, VARS1, VASP, VAV2, VCPIP1, VDAC1, VIM, VPS28, VPS53, VTI1B, WASF2, WBP4, WDR12, WDR26, WDR27, WEE1, WSB1, WWP2, YARS1, YIF1A, YPEL1, ZBED4, ZBTB46, ZBTB7A, ZBTB7B, ZC3H12A, ZC3H7A, ZFP36, ZFP36L1, ZSWIM6
